Gene lists read by software from the paper's tables and supplementary files (Rummagene). Names were converted to human gene symbols, whatever the organism studied; row order is not kept.

Genes (7): ACAN, COL2A1, CTNNB1, MMP13, MMP3, SOST, SOX9
Column: fmolb-10-1057154.nxml--Gene
Caption: the Livak method and normalized to β-actin. The gene-specific primers used are shown in **Table 1**  Primer sequences used for quantitative real-time PCRCOL2A1SOX9ACANMMP13MMP3HIF-1αSOSTCTNNB1

Paper: PMC10160672
